Paper: PMC8738143
Gene lists read by software from the paper's tables and supplementary files (Rummagene). Names were converted to human gene symbols, whatever the organism studied; row order is not kept.

Column: PATH-256-186-s001.xlsx-Table_S5-Unnamed_12
Caption: shared variants, their associated pathways, and their relevance to human cancers. Supplementary material, Table **S5**  Table S5. T200 targeted sequencing analyzed data  Click here for additional data file
Genes (106): ADAM7 ADAMTS8 ADRA2B ANXA10 ATG9B ATM ATXN3 BAP1 BCL6B BIRC7 CD163L1 CDC27 CDH1 CDK12 CDKN2A CELSR2 CHD6 CHEK2 CKAP4 CNIH1 CNOT3 COL4A5 CTSA CYP26B1 DCP1B DDHD1 DDX3X DLGAP2 DNAI7 DOK3 DOK6 EGFR EIF2AK3 EPHA3 ETNK2 FAM120C FAM171B FANCD2 FLT4 FOXF2 FOXI3 GIGYF1 GIT1 HFE HGFAC HSP90AB1 HSPBP1 IRF2 IRF4 IRS2 JRK KCP KIT KMT2C LPAR6 MACF1 MESP2 MICA MN1 MPRIP MROH5 MYO15B NADK NKX2-8 NLRP9 NOTCH1 NOTCH4 NR1H2 OR4F6 OR4K5 OTOF PALB2 PDGFRA PIK3C2B PIK3CA PLAAT1 PLEKHA6 POU4F2 PRAG1 PRELID3B PTPRB RFPL1 RFPL4AL1 ROS1 RPL14 RREB1 RUNX1 RYK SEBOX SETBP1 SH3BGR SMARCB1 SNAPC4 SOX13 STK11 TANC2 TET2 TMEM80 TOP6BL TP53 TPTE2 TRIL USF3 WWC1 ZNF598 ZNF786

Column: PATH-256-186-s002.xlsx-Sheet_1_-_tempus_data_051821_2-Gene
Caption: and cDNA changes as well as COSMIC IDs are shown in supplementary material, Table **S6**  Table S6. Tempus XT targeted sequencing analyzed data  Click here for additional data file
Genes (185): ACVR1 AKT1 AKT2 AKT3 ALK APC ARHGAP26 ARID1A ARID1B ASPSCR1 ATIC ATM ATP7B AXIN2 AXL BAGE4 BCL11B BCLAF1 BCORL1 BCR BIVM-ERCC5 BRAF BRD4 BRIP1 CBFB CDH26 CDK12 CDK8 CEP43 CEP57 CHD7 CHEK2 CIC CIITA CREBBP CUL4B CUX1 CYLD CYP2D6 DIS3L2 DKC1 DNM2 DOT1L EBF1 EGFR EGLN1 ELF3 EPHA2 EPHB1 EPHB2 ERBB2 ERCC2 ETV4 FANCA FANCD2 FANCF FAT1 FGF3 FGFR3 FLCN FOXA1 FOXQ1 FUS GATA3 GATA6 GLI2 GNAS GRIN2A HEATR1 HLA-C HLA-G HSPH1 IFNGR2 INSRR IRF4 IRS2 ITM2C JAK3 KAT6A KDM5A KDM6A KEL KIT KLF4 KLHL6 KMT2A KMT2C KMT2D L2HGDH LAG3 MAFB MAP2K2 MAP3K1 MAP3K7 MAPK1 MDM4 MED12 MET MGMT MKI67 MLH1 MLLT3 MN1 MSH2 MTOR MYH9 NCOR1 NCOR2 NFE2L2 NKX2-1 NOTCH1 NOTCH2 NOTCH4 NSD2 NTRK1 NTRK3 NUP98 PAK1 PALLD PAX7 PBRM1 PDGFRB PDK1 PHOX2B PIAS4 PIK3CA PIK3CD PMS1 PMS2 POLD1 POLE POLQ PPARD PRDM1 PRKDC PRSS1 PTCH1 PTCH2 PTEN PTPN11 PTPRD RAD54L RARA RECQL4 RET ROS1 RPL5 RRM1 RUNX1 SDHC SETD2 SGK1 SHH SLC22A9 SLX4 SMO SNRPA SOX9 SRC SRPRA STAG2 STK11 SYNE1 TANC1 TBX3 TCF3 TERT TET2 TGFBR1 TOMM22 TOP2A TP53 TSC1 TSC2 TUSC3 WNK1 WNK2 WT1 XRCC2 ZFHX3 ZMYM3 ZNF217 ZNF592 ZNRF3 ZRSR2
